Paper: PMC9947029 (part 6 of 6)
Source: Rummagene, which extracts columns of genes from supplementary tables. Genes are given as human symbols even where the study used another organism, and not in the table's order.

Column: 125_2022_5856_MOESM3_ESM.xlsx-Stage7_BLC-GeneName
Caption: (XLSX 1286 kb)
Genes (1776): A1CF, AAK1, ABAT, ABCA12, ABCB1, ABCB10, ABCB9, ABCC3, ABCC6, ABCD2, ABCD3, ABCG1, ABCG4, ABHD3, ABLIM2, ABLIM3, ABTB2, ACADSB, ACE2, ACKR1, ACKR2, ACO1, ACSL5, ACSL6, ACSM3, ACSS2, ACSS3, ACTA2, ACTC1, ACTG2, ACTL6B, ADAM11, ADAM12, ADAM22, ADAM23, ADAMTS10, ADAMTSL3, ADAMTSL4, ADCY3, ADCY5, ADCYAP1R1, ADGRA1, ADGRB1, ADGRB2, ADGRB3, ADGRG1, ADGRG2, ADGRG4, ADGRG6, ADGRL1, ADH4, ADHFE1, ADISSP, ADM2, ADPRH, ADRA1A, ADRB1, ADSS1, AFAP1L2, AFP, AGA, AGAP2, AGMAT, AGMO, AGT, AGTRAP, AHNAK, AHR, AIG1, AKAP6, AKR1C1, AKR1C2, ALB, ALDH18A1, ALDH1A3, ALG12, ALPI, AMBP, AMER2, AMH, AMHR2, ANGPTL3, ANKDD1A, ANKRD13B, ANKRD34A, ANKRD35, ANKRD44, ANKS4B, ANO4, ANXA1, ANXA4, ANXA5, ANXA7, AP3B2, APBA1, APBA2, APBB1, APC2, APH1A, APOA1, APOA2, APOA4, APOB, APOC3, APOH, APOL6, APOM, AQP3, ARAP2, ARAP3, AREG, ARHGAP10, ARHGAP20, ARHGAP24, ARHGAP29, ARHGAP36, ARHGAP45, ARHGDIG, ARHGEF15, ARHGEF2, ARHGEF26, ARHGEF28, ARHGEF4, ARK2C, ARL1, ARL14, ARL4A, ARNT2, ARPC1B, ARSL, ART4, ASGR2, ASIC2, ASIC4, ASPDH, ASPH, ASPHD2, ASRGL1, ASTN1, ATAT1, ATCAY, ATL1, ATP1A3, ATP1B1, ATP2B2, ATP2B3, ATP6V1B1, ATP6V1G2, ATP8A2, ATP8B1, ATRNL1, B2M, B3GALT2, B3GALT5, B3GAT2, B3GNT3, B3GNT5, B3GNT8, B3GNT9, B4GALNT1, B4GALNT4, B4GALT1, BASP1, BCAP29, BCORL1, BDKRB2, BEGAIN, BEND5, BIN1, BKGD, BLNK, BLVRB, BMERB1, BMP2, BMP3, BNIP5, BNIPL, BPGM, BRI3BP, BRINP3, BRSK1, BRSK2, BSG, BTBD8, BTC, BTD, BTG1, BZW2, C11orf87, C1GALT1C1, C1QTNF4, C1QTNF6, C1orf116, C1orf216, C1orf226, C22orf42, C2orf80, C4BPB, C5orf15, C6, CA10, CA11, CA5B, CACNA1E, CACNA1G, CACNA1I, CACNB1, CACNB3, CACNB4, CACNG2, CACNG4, CACNG7, CACNG8, CADM3, CADM4, CADPS, CALHM2, CALR, CAMK1, CAMK1G, CAMK2A, CAMK2B, CAMK2G, CAMK2N2, CAMK4, CAMTA1, CAND2, CAPN5, CARMIL3, CASD1, CASKIN1, CASP6, CAST, CAVIN4, CBARP, CBLN1, CCDC112, CCDC136, CCDC177, CCDC178, CCDC184, CCDC47, CCNA1, CCR8, CD109, CD164, CD200, CD55, CD59, CD63, CD82, CD8A, CD9, CDC42BPG, CDH1, CDH12, CDH17, CDH26, CDHR5, CDK5R1, CDKAL1, CDKL2, CDKN1A, CDKN2B, CDKN2D, CDX1, CEACAM6, CELF3, CELF4, CELF5, CEND1, CENPV, CERS2, CFAP126, CFAP74, CFI, CFTR, CHD5, CHDH, CHL1, CHN1, CHPF, CHRD, CHRM3, CHRNA2, CHRNA4, CHRNA7, CHST1, CHST11, CHST9, CIB1, CIB2, CIMAP3, CISD3, CLASP2, CLCN4, CLDN2, CLDN4, CLDN6, CLDN7, CLEC3A, CLIC5, CLINT1, CLIP3, CLSTN1, CLTRN, CLVS1, CLVS2, CMIP, CMPK1, CMTM6, CNGA4, CNGB1, CNN1, CNNM1, CNR1, CNRIP1, CNTN5, CNTNAP1, COL13A1, COL17A1, COL6A6, COL8A1, COPB2, CORO1A, CORO2B, CP, CPEB3, CPLX1, CPLX2, CPM, CPNE7, CPNE8, CPPED1, CPSF4, CPT1C, CPXM2, CRACDL, CRB1, CRB3, CREB3L2, CREG2, CRH, CRHBP, CRIP2, CRISPLD2, CRMP1, CRYL1, CSDC2, CSGALNACT1, CSMD2, CSPG5, CTH, CTSA, CTSB, CTSD, CTSL, CTSV, CTSZ, CTXN1, CTXN3, CXCL1, CXCL14, CXCL16, CXCL5, CXCL6, CXCL8, CXXC4, CXXC5, CYB5R1, CYFIP2, CYP1A1, CYP2C9, CYP2U1, CYP2W1, CYP3A5, CYRIA, CYSLTR2, DAB1, DACT3, DAPP1, DBI, DBN1, DBT, DCDC1, DCHS1, DCHS2, DCLK1, DCLK2, DCTN1, DCUN1D2, DCX, DDX25, DEFB1, DENND2A, DENND6B, DGKI, DGKK, DHCR7, DHRS2, DIO1, DIRAS1, DISC1, DISP3, DKK3, DLG2, DLG4, DLG5, DLGAP3, DMPK, DNAH11, DNAJB5, DNAJC18, DNAJC3, DNAJC6, DNER, DNM1, DNM3, DOCK10, DOCK11, DOCK3, DOCK4, DOCK5, DOCK8, DOCK9, DPF1, DPP4, DPYSL2, DPYSL3, DPYSL5, DRD2, DRP2, DSC2, DSCAM, DSG1, DSG2, DSP, DTD1, DTNA, DTX1, DTX3, DTX3L, DUOX1, DUOX2, DUSP16, DUSP4, DUSP8, DYNC1I1, DYNLT3, DYSF, ECHDC2, ECRG4, EDAR, EDEM1, EEF1A2, EFNA2, EFR3A, EGFLAM, EGFR, EID2B, EIF4E1B, ELAVL3, ELAVL4, ELF3, ELF5, ELK3, ELMO1, ELMOD1, ELOVL1, EMC4, EML2, EML6, ENHO, ENOX1, ENPP1, ENPP5, ENTPD1, ENTPD5, ENTPD8, EPB41L1, EPCAM, EPHA1, EPHA10, EPHA5, EPHA8, EPHB1, EPHB3, EPS8L2, EPSTI1, ERAP2, ERBB3, ERC1, ERC2, ERMN, ERN2, ERP27, ERVH48-1, ESAM, ESRP2, ESRRB, ESRRG, ETV1, ETV4, EVI5L, EVL, EXTL1, EYA1, F13B, F2, F2RL2, F3, F5, F7, FADS6, FAIM2, FAM110B, FAM120A, FAM131A, FAM131B, FAM168A, FAM171A2, FAM171B, FAM216A, FAM234B, FAM241A, FAM241B, FAM3B, FAM43B, FAM78B, FAM91A1, FAXC, FBLL1, FBLN5, FBXL16, FBXL7, FCHO1, FERMT1, FEZ1, FGA, FGF10, FGF13, FGF17, FGFR3, FGFR4, FGL1, FHL1, FHOD3, FLNB, FLRT1, FMN2, FMO5, FNDC7, FNDC9, FOLH1, FOLR1, FOSB, FOXC1, FOXC2, FOXE1, FOXJ1, FRK, FRMD5, FRS3, FRZB, FSCN1, FSD1, FSTL4, FTL, FUOM, FURIN, FUT2, FUT4, FUT9, FXYD3, FXYD6, FXYD7, FYN, G6PC2, GAB2, GABBR1, GABBR2, GABPB2, GABRA3, GABRB1, GABRG2, GABRP, GABRQ, GAL3ST3, GAL3ST4, GALNT16, GALNT18, GAP43, GAREM2, GBA3, GBE1, GBP2, GCLM, GCNT3, GDA, GDAP1L1, GDF15, GDF6, GDI1, GDPD5, GFOD1, GFPT2, GFRA2, GGCX, GGT1, GGT7, GJB1, GJB3, GLB1L3, GLCCI1, GLIPR2, GLMP, GLRA2, GLRA3, GLS, GLTPD2, GLUL, GLYATL2, GNAI1, GNAZ, GNB5, GNG2, GNG3, GNS, GOLGA4, GOLGA5, GOLGA7B, GOLPH3L, GPC2, GPHN, GPLD1, GPR119, GPR12, GPR137C, GPR139, GPR157, GPR162, GPR173, GPR179, GPR19, GPR26, GPR27, GPR45, GPR61, GPR68, GPR85, GPR87, GPRASP1, GPRASP2, GPRC5A, GPRIN1, GPSM3, GRAMD1A, GRB14, GRHL1, GRHL3, GRIA2, GRIA4, GRID2, GRIK3, GRIK5, GRIN1, GRIN2B, GRIN2D, GRIP2, GRK4, GRK5, GRM3, GRM7, GRM8, GRTP1, GSR, GSTK1, GUCY2C, H1-10, H1-2, H2AC11, H2AC6, H2BC11, H2BC12, HACD2, HACD4, HADH, HADHB, HCAR2, HCN1, HCN2, HCN3, HDGFL2, HDGFL3, HDLBP, HECW1, HEPACAM2, HES2, HEXB, HGD, HGFAC, HHLA2, HIBADH, HIGD1A, HK1, HKDC1, HLA-DOA, HLA-DQB1, HLA-E, HMCN2, HOOK1, HPCAL4, HPS1, HPSE2, HSBP1L1, HSD11B1L, HSD17B12, HSDL2, HSP90B1, HSPA12A, HSPB8, HTR1B, HYAL1, IARS2, ICA1L, ICAM1, ICOSLG, IDI1, IER3, IFI35, IFI6, IFIH1, IGF2, IGFL4, IGLON5, IGSF21, IGSF5, IGSF9B, IKZF2, IL17RB, IL17RE, IL1B, IL1R1, IL1RAPL2, IL2RG, IL32, IL4R, IL6R, ILDR1, INA, INHBE, INSIG1, INSYN1, INSYN2A, IQSEC2, IQSEC3, IRF6, ISLR2, ITGA6, ITGB1, ITGB4, ITGB6, ITM2A, ITPR2, ITPRID2, ITPRIPL2, JAKMIP2, JAKMIP3, JAM3, JPH3, JPH4, JPT1, JUP, KANK4, KATNB1, KCNA2, KCNA3, KCNAB1, KCNAB2, KCNB1, KCNC1, KCNC2, KCND2, KCNF1, KCNH4, KCNIP2, KCNIP4, KCNJ13, KCNJ2, KCNJ9, KCNK2, KCNK3, KCNMB1, KCNN4, KCNQ2, KCNV1, KDELR2, KDELR3, KIAA0040, KIAA0930, KIDINS220, KIF17, KIF21B, KIF26A, KIF3A, KIF3C, KIF5A, KIF5C, KIFAP3, KIRREL3, KLC1, KLHL13, KLHL21, KLHL32, KLRC2, KNCN, KRT1, KRT13, KRT15, KRT17, KRT18, KRT19, KRT23, KRT4, KRT8, KYNU, L1CAM, LAD1, LAMC2, LAMP1, LAMP2, LAMP3, LAMP5, LANCL1, LANCL3, LARGE2, LASP1NB, LBX1, LCN15, LDLRAD4, LDLRAP1, LGALS1, LGMN, LGSN, LHFPL3, LHFPL4, LIN7A, LINGO1, LIPA, LIPC, LMAN1, LMO7, LMOD1, LMTK1, LMTK3, LNX1, LONRF2, LOXL2, LPAR1, LPAR2, LPCAT4, LRFN5, LRRC38, LRRC3B, LRRC49, LRRC4B, LRRC4C, LRRC55, LRRC8E, LRRK1, LRRN2, LRRN3, LRTM2, LURAP1L, LY6G5C, LY6H, LYSMD3, LYZ, MAB21L2, MACC1, MACROH2A2, MAFA, MAGEE1, MAGI2, MAGT1, MAL2, MALL, MAN1A1, MAN2A1, MAN2B2, MANSC4, MAOB, MAP1A, MAP1LC3A, MAP2, MAP3K10, MAP3K12, MAP3K15, MAP6, MAP7D1, MAPK10, MAPK8IP1, MAPK8IP2, MAPRE2, MAPRE3, MAPT, MARCHF1, MARCHF3, MARCHF4, MARCKSL1, MARK1, MAST1, MAST2, MATCAP1, MBNL3, MCAM, MCCC2, MCF2L2, MCFD2, MCHR1, MCTP2, MEAF6, MEGF11, MEIS3, MEP1B, MFAP3L, MFSD6L, MGARP, MGAT4A, MGAT5B, MGLL, MGST1, MGST2, MIA2, MICAL1, MIGA1, MINAR1, MIPEP, MITF, MKNK2, MLLT11, MME, MMP1, MMP17, MMP24, MMRN2, MN1, MOAP1, MORC4, MORN4, MPC2, MPP2, MPP7, MPPED2, MPZL3, MR1, MRAS, MRC2, MSANTD3, MSMO1, MSRB1, MSS51, MT-ATP6, MT-ATP8, MT-ND2, MT-ND4L, MT1X, MTM1, MTTP, MUC12, MUC13, MUC15, MUC16, MUC21, MUCL3, MX1, MYH11, MYL3, MYL4, MYLK, MYO16, MYO1A, MYO1C, MYO1G, MYO1H, MYO5A, MYO7B, MYOCD, MYOM1, MYORG, MYRIP, MYT1, MYT1L, NAA20, NAAA, NABP1, NACAD, NACC2, NAGLU, NAGPA, NALCN, NALF1, NALF2, NAMPT, NAP1L2, NAP1L3, NAP1L5, NAPB, NAT1, NAT16, NCAM1, NCAM2, NCAN, NCS1, NDFIP2, NDN, NDNF, NDRG3, NDRG4, NDST4, NEB, NECAB2, NECTIN3, NECTIN4, NEFL, NELL1, NEU1, NEURL1B, NEUROD1, NEXMIF, NFIC, NFKBIZ, NIPAL2, NKAIN1, NKAIN2, NKX6-3, NLGN2, NLGN3, NLGN4X, NLRP1, NMI, NMNAT2, NMRK1, NOL4L, NOMO1, NOS1AP, NOSTRIN, NOTCH4, NOVA1, NOVA2, NPAS3, NPC2, NPR2, NR3C1, NR3C2, NREP, NRG1, NRG2, NRIP3, NRK, NRSN1, NRXN1, NRXN2, NSG1, NSG2, NT5DC1, NUDT10, NUDT11, NXF2B, NYAP1, OAS1, OLFM1, OLIG3, ONECUT3, OPLAH, OPRL1, OR2L2, OSBPL3, OSR2, OVOL1, OXCT1, OXTR, P2RX3, P2RX4, P2RX5, P2RY2, P4HB, PABPC1L2A, PABPC1L2B, PACRG, PACSIN3, PAK3, PAK5, PALM, PALM2AKAP2, PAMR1, PAPSS2, PARM1, PARP12, PARP14, PARP9, PATJ, PCBP4, PCDH1, PCDH9, PCDHA2, PCDHB10, PCDHB14, PCDHGB6, PCDHGC4, PCGF5, PCK1, PCNX2, PCSK1N, PCSK6, PCSK9, PCYOX1, PCYOX1L, PCYT2, PDE1B, PDE2A, PDE5A, PDGFRB, PDIA2, PDIA6, PDLIM1, PDLIM5, PDXDC1, PDZD4, PDZD7, PDZK1, PDZRN4, PEA15, PECR, PEG10, PEPD, PFKFB2, PFKM, PGCKA1, PGM2L1, PGM3, PGRMC2, PHACTR3, PHETA2, PHLDB1, PHYHIP, PI4K2B, PIANP, PIEZO1, PIGO, PIK3R3, PIP4K2B, PIRT, PITPNC1, PITPNM2, PIWIL4, PKHD1, PKIA, PKLR, PLA1A, PLA2G3, PLA2G4A, PLA2G4C, PLAT, PLBD1, PLBD2, PLCB1, PLCB2, PLCD4, PLEKHA6, PLEKHF2, PLEKHH2, PLEKHN1, PLIN2, PLPP3, PLPPR1, PLPPR3, PLSCR1, PLSCR4, PLXDC2, PLXNB2, PMAIP1, PMM2, PNMA1, PNMA2, PNMA3, PNMA5, PNMA8A, PNMA8B, PODXL2, POF1B, POU2F2, PPARA, PPFIA2, PPFIA3, PPP1R12B, PPP1R13L, PPP1R16B, PPP1R3B, PPP2R2C, PRAF2, PRAG1, PRCP, PRDM14, PRDM6, PRDX4, PRKACB, PRKAR1B, PRKAR2B, PRKCB, PRKCE, PRLHR, PRPF40B, PRR15L, PRRG3, PRRG4, PRRT2, PRRT3, PRSS33, PSD, PSD2, PSIP1, PSPH, PTGDS, PTGER3, PTGER4, PTGES3L, PTMS, PTPN5, PTPRB, PTPRS, PURG, PXDC1, PYCR1, PYROXD2, PYY, RAB11FIP1, RAB27A, RAB29, RAB33A, RAB39B, RAB3A, RAB3C, RAB40B, RAB6B, RADIL, RADX, RALGDS, RAP1A, RAP2B, RAPGEF6, RAPGEFL1, RASA3, RASD2, RASL12, RBFOX1, RBFOX2, RBFOX3, RBM20, RBM47, RBP3, RCAN2, RD3, RECK, REEP1, REEP2, REEP3, REM2, RETSAT, REXO2, RGS11, RGS12, RGS3, RGS6, RGS8, RHOBTB2, RHOD, RHOF, RHOJ, RHOV, RIDA, RIMS1, RIMS3, RIMS4, RIOX2, RIT2, RND2, RNF112, RNF114, RNF125, RNF128, RNF130, RNF144B, RNF150, RNF152, RNF157, RNF213, RNF39, RNF43, RNFT2, ROBO2, ROS1, RPH3A, RPS6KA3, RPS6KL1, RRAGD, RRBP1, RRM2B, RSPO1, RSPO4, RTL6, RTL9, RTN1, RTN2, RTN3, RTN4, RTP1, RUFY3, RUNDC3A, RUNDC3B, RUNX1T1, RUSC1, RUSC2, RXRG, S100A11, S100B, SACK1B, SAMD14, SAMD9, SAMSN1, SAR1B, SARM1, SBK1, SC5D, SCAMP2, SCARA5, SCARB1, SCD, SCD5, SCEL, SCG2, SCIN, SCML4, SCN1A, SCN2A, SCN2B, SCN3A, SCN3B, SCRG1, SCRT1, SCRT2, SCUBE2, SDC1, SDC3, SDHD, SEC61A1, SELENOS, SEMA3A, SEMA3B, SEMA3D, SEMA3E, SEMA4A, SEMA4D, SEMA4F, SEPTIN3, SEPTIN4, SEPTIN5, SERP2, SERPINA1, SERPINA10, SERPINB1, SERPINB2, SERPIND1, SERPINE1, SEZ6, SEZ6L, SFMBT2, SFN, SFTA2, SGIP1, SGK1, SGMS2, SGSM1, SH2D3C, SHANK1, SHD, SHISA4, SHISA6, SHISA7, SHISAL1, SHISAL2B, SIAE, SIK1, SIL1, SIPA1L3, SLC10A2, SLC11A2, SLC12A2, SLC12A5, SLC14A2, SLC15A1, SLC15A2, SLC16A14, SLC16A4, SLC17A1, SLC17A5, SLC19A2, SLC1A2, SLC22A17, SLC22A7, SLC22A9, SLC24A2, SLC25A43, SLC27A6, SLC2A14, SLC2A2, SLC2A3, SLC30A1, SLC30A2, SLC30A5, SLC34A2, SLC35A3, SLC35B3, SLC35F2, SLC35F5, SLC38A12, SLC39A1, SLC39A11, SLC39A14, SLC39A5, SLC39A7, SLC3A1, SLC40A1, SLC44A1, SLC44A3, SLC45A1, SLC46A3, SLC49A3, SLC4A10, SLC4A3, SLC4A8, SLC52A3, SLC5A9, SLC6A1, SLC6A11, SLC6A17, SLC6A2, SLC7A2, SLC7A7, SLC8A1, SLC8A2, SLC9A7, SLCO4C1, SLCO5A1, SLITRK3, SLITRK6, SMAGP, SMIM18, SMIM45, SMPD3, SMPDL3B, SNAP25, SNAP91, SNCB, SNCG, SNN, SNPH, SNX10, SNX22, SNX32, SOAT1, SOBP, SOD3, SOWAHB, SOX11, SOX12, SOX13, SP6, SPEG, SPINK1, SPMIP8, SPOCK2, SPOCK3, SPON1, SPPL2A, SPR, SPRN, SPRR3, SPRY4, SPSB4, SPTSSB, SQOR, SRCIN1, SREBF1, SRGAP3, SRPRB, SRRM3, SSBP3, SSR1, SST, SSUH2, ST8SIA2, STAR, STAT1, STK17B, STK32C, STMN1, STMN2, STMN3, STMN4, STOX2, STRN4, STT3A, STX1B, STX3, STXBP1, SUCLG2, SULT1E1, SULT4A1, SUMF1, SUMF2, SURF4, SV2A, SVOP, SYAP1, SYN1, SYN2, SYN3, SYNGAP1, SYNGR2, SYNGR3, SYNPR, SYP, SYPL1, SYT1, SYT2, SYT3, SYT5, SYT8, SYT9, TACC2, TACR3, TACSTD2, TAF13, TAFA2, TAFA5, TAGLN3, TAPBP, TBC1D30, TBC1D4, TBPL1, TBX15, TC2N, TCEA2, TCEA3, TCEAL2, TCEAL5, TCEAL6, TCEAL7, TCHH, TCIRG1, TCN1, TDP2, TEKTIP1, TENM2, TENM4, TERF2IP, TFAP2C, TFF1, TFPI, TFPI2, TFR2, TGFBI, TH, THBS2, THNSL2, THSD7A, THY1, TIFA, TIMP3, TINAGL1, TINCR, TIRAP, TLCD3B, TLCD4, TLE2, TLE6, TLR3, TM4SF1, TM4SF18, TM9SF2, TM9SF3, TMBIM1, TMBIM6, TMCC2, TMCO1, TMED1, TMED10, TMED2, TMED5, TMED7, TMEFF1, TMEM106A, TMEM109, TMEM121, TMEM121B, TMEM130, TMEM135, TMEM144, TMEM145, TMEM151B, TMEM158, TMEM169, TMEM178A, TMEM179, TMEM179B, TMEM184A, TMEM192, TMEM196, TMEM201, TMEM214, TMEM220, TMEM236, TMEM35A, TMEM40, TMEM41B, TMEM45B, TMEM51, TMEM59L, TMEM61, TMEM82, TMEM8B, TMOD2, TMPRSS2, TMSB15A, TNC, TNFRSF10C, TNFRSF11B, TNFRSF12A, TNFRSF19, TNFRSF21, TNFRSF25, TNFRSF9, TNFSF15, TNK2, TNNT3, TNR, TOX2, TP53I11, TP63, TP73, TPCN1, TPD52L1, TPP1, TPPP, TRABD2B, TRADD, TRAM1, TRARG1, TRHDE, TRIB2, TRIM25, TRIM29, TRIM38, TRIM46, TRIM67, TRIM69, TRIM9, TRO, TRPC3, TRPC7, TRPM7, TRPS1, TSC22D1, TSGA10IP, TSHZ3, TSPAN8, TSPOAP1, TSPYL4, TTBK1, TTC38, TTC9B, TTLL1, TTLL7, TTLL9, TUB, TUBA1A, TUBA1C, TUBB2A, TUBB2B, TUBB3, TUBB4A, TUFT1, TVP23A, TVP23B, TXNDC11, UBAP1L, UBE2E2, UCHL1, UGT2B15, UGT2B17, UGT2B4, UGT2B7, UGT3A1, UNC5A, USH1G, USP11, USP35, VAMP2, VAMP3, VASH1, VASH2, VAT1L, VGLL1, VIT, VMP1, VRK2, VTCN1, VTN, VWA2, VWA5B1, VWA8, WASHC4, WASL, WDR86, WIPF3, WNT10A, WNT4, WNT6, XBP1, XK, XKR4, XPR1, YIF1A, YPEL1, YPEL4, YWHAH, YWHAQ, ZAP70, ZBTB26, ZBTB46, ZC2HC1A, ZC4H2, ZCCHC12, ZCCHC18, ZDHHC15, ZDHHC22, ZDHHC9, ZFP36, ZFP37, ZFP42, ZFP90, ZFR2, ZIC1, ZIC4, ZMPSTE24, ZMYND8, ZNF165, ZNF208, ZNF25, ZNF251, ZNF285, ZNF300, ZNF365, ZNF382, ZNF423, ZNF471, ZNF540, ZNF697, ZNF750, ZNF804A, ZNF821, ZNRF1, ZPLD1, ZSWIM4, ZSWIM5
